Paper: PMC9858555
Source: Rummagene, which extracts columns of genes from supplementary tables. Genes are given as human symbols even where the study used another organism, and not in the table's order.

Column: gels-09-00048.nxml--Formulation
Caption: The Tgel of all the gel formulations is shown in **Table 3**  Tgel of thermoresponsive gels with different concentrations of PEG 400 and/or starch, and loading with HLRE and PPE, n = 3F1 (blank)F2F3F4F5F6F7F8F9F10F11F12F13F14F15F16F17F18F19
Genes (9): ATP5PF F10 F11 F12 F2 F3 F7 F8 F9
